Source: Rummagene, which extracts columns of genes from supplementary tables. Genes are given as human symbols even where the study used another organism, and not in the table's order.

Genes (13): ALK, BCOR, CCND1, CD34, CD99, CDKN2A, ENO2, MME, PMEL, SMARCA4, SMARCB1, SMN1, TP53
Column: fonc-13-1108586.nxml--Primary_antibody
Caption: paraffin-embedded (FFPE) tissue blocks automatically (Leica Bond Max, Wetzlar, Germany), and then antibodies ( **Table 1**)  Details of immunohistochemical results in this case presentationCD34S-100ERPRDesminCaldesmonSMACD10TRKP16P53Ki-67PHH3CCND1BCORALKMeLan-AHMB-45NSESMARCA4INI1CD99

Paper: PMC10042132
